Paper: PMC5053696
Gene lists read by software from the paper's tables and supplementary files (Rummagene). Names were converted to human gene symbols, whatever the organism studied; row order is not kept.

Column: oncotarget-07-27899-s004.xlsx-Dataset_1A-Unnamed_10
Caption: respectively between control and PCOS-obesity group and 2664 CpG sites exhibited highly significant (P<0.001, **Supplementary Dataset 1A**)
Genes (1090): SLC9C2, SACK1B, RNF220, PSMG2, TULP2, TSPAN4, VSTM2A, CHD5, WDR37, SLC35F6, IVD, CCT8L2, LRRC47, NR2F2, PRR5L, ANTKMT, ESR1, RAB10, NSMCE3, OPN5, LAMA2, CRYBB3, PPY, MECOM, TENT4A, APCDD1L, NFE2L2, CREBBP, TSSC4, ACOT11, APBA2, PALM, WDR1, VCPKMT, DACH1, ITGA11, GLYAT, IFT74, RSPH1, GRIA4, CBFA2T2, DAPK1, LEPROT, RORB, FCF1, LY6H, STK39, SGCZ, TNRC6C, RNF111, DUSP5, PCDHB13, MYLK3, SLC24A4, LEFTY2, CTPS1, R3HDM1, CEP250, NEFL, GTF2IRD1, PCDHB10, FTH1, NPRL2, FAAP20, TFG, TMEM128, FAM76A, HOATZ, HS3ST3A1, KIF1B, PITPNM2, SLC4A4, TRPC7, MEIS1, FIGN, LIN9, LRRIQ3, TBX20, ZNF488, BCO2, UBQLN1, CCDC170, UNKL, MAN2A1, SCGB3A2, MAP4K5, KIAA1671, GDF6, SLC30A7, CACTIN, TCAIM, EGFLAM, GTF2A1, PMEPA1, TMCC1, GABRA4, ADGRB2, DPM1, NMRK2, GDNF, EVC2, GTPBP3, ANKZF1, NOTCH3, COL11A2, ADCYAP1, LRCH1, TCTN2, H4C5, SIAH3, PLCL2, ST3GAL5, NECAB3, CNRIP1, CFLAR, TPBG, TMEM132E, DKKL1, PADI6, C6orf89, RBM8A, MAPK8IP3, SHMT1, MARCKS, MRTFA, COPS4, PTGER2, STIP1, AK2, MTHFR, SRD5A2, ZNF77, PTN, DDX17, LRP1B, TXNDC9, FBXO38, ABHD14B, CLEC16A, XKR7, INSYN2B, KALRN, FLYWCH1, NLN, ARAP3, SARDH, TWF1, KCNB1, ODAD1, PACRG, ZNF605, CLDN6, PIMREG, NR5A2, FH, DEFB134, SLCO3A1, CCDC50, CTSD, SLC30A2, AP1G1, VPS41, SGCE, AGPAT1, HIGD1A, ANAPC5, TVP23A, TMC8, MAPK14, TMEM69, HES5, GOLGA7, WHR1, TRIM13, PACS2, SLC9D1, SERPINB6, TMEM123, VAMP3, LRP1, PPM1J, MAP2K4, INTS6, SLC49A4, SCUBE1, SCG3, DKK2, FLAD1, RBBP8, ADCY8, HCRT, MARK2, SLC12A5, AMD1, MEF2C, EHD1, SBDS, ADPRH, TBR1, ABHD17C, FST, NKX2-3, ZNF491, MRPS35, PTPRU, PDE6A, COL9A3, GCC1, DHRS3, OCA2, MLF1, HPCAL1, GLTP, TEAD3, ZC3H11A, SLC38A8, CYP46A1, CUX2, BRSK2, PPARGC1A, GALNT17, COL5A1, GSX1, NUP205, PTGFRN, CCBE1, BCAR1, APTX, C1S, TLE1, PFKL, EYA3, RGL3, LRP2, VIM, JPT1, ROR2, PIGT, CPNE8, DOCK7, RAP1GAP, PHACTR1, NCOR2, STK33, CRACDL, TSC2, CLCN7, DPY19L2, ALDH4A1, SGSM1, ASPSCR1, DYNC2H1, ADORA2A, OXTR, MCFD2, HOXD1, MLYCD, CTAGE1, NPEPPS, ITGA3, SLF2, TMEM52, BIN1, GNG10, R3HDML, CEP85L, CUTA, ACP5, NBEA, COQ2, SFRP5, CHCHD3, LAMC2, CIMIP5, POGZ, RNF8, TMED7-TICAM2, ARHGAP20, HEXIM2, RASA2, ADAMTS15, STIL, CBFA2T3, ELAC1, TAX1BP1, KCNT1, PITPNA, FRMD3, TMEM82, BHLHE22, WNK1, SECTM1, DDAH2, ANLN, RBMS3, PIP5K1C, TFAM, OBSCN, GLT1D1, TLK2, MIF4GD, NTRK1, VIPR2, H2AC13, CDC14A, DHH, BCKDHA, RALB, CSMD3, PLAGL1, PEX5, PPP6R2, SAV1, GPR152, KIF26A, ZYG11B, TSN, LMOD1, CBX8, SLC44A4, RNH1, PYGM, SNAPC5, MAPK8IP2, CR2, GFRA1, TMEM74, FSTL5, ZNF770, LRGUK, TRPC6, ADH5, ELOVL5, LRRC58, ZYX, PCARE, ARRDC3, DLK1, GDF10, MEGF10, NHSL1, TNS1, GAS7, ZNF8, SNRPF, FBXW8, SEC14L1, TMEM100, PLEKHH2, ZNF527, AKAP5, SSBP1, PITPNM3, ERMAP, PSMD11, GUCD1, ITGA10, ATXN7L1, OIT3, CCDC146, IRAG1, ELK3, STK38L, SART1, NEGR1, TRIP12, ALPL, ARID1B, ACOT7, GASK1B, JPH3, TRAF1, HOXB13, NME5, HYI, PWWP2B, CPAMD8, OPRD1, THOC5, ZFP91, FOSL2, WDHD1, ESYT2, ZBTB1, LAMA4, RAD21, TGFBI, BRD2, SCN4A, FEZF1, NHLRC4, FAM53A, DIP2C, RXFP4, ZSCAN1, RTN1, H2AC8, DNAI7, CPNE2, PLA2G6, APOLD1, GRM4, HTR6, USP32, COL19A1, INO80D, GNB4, GABBR1, NTN1, RGL2, ZNF248, NGEF, APPL1, RCN2, SLC20A1, NET1, CAV3, PRAM1, MUC6, CDYL, RBBP4, WAC, TMPRSS6, KLF9, CTNNBIP1, CAPN2, GFRA3, CDH7, MCC, MYOF, ZUP1, FZD3, PVALB, GPSM3, SERINC4, WRNIP1, FAM89A, GATA6, MEST, NUP54, LOXL1, ZKSCAN2, RIMS4, FLYWCH2, PCDH10, MPZL1, ILDR1, EFCAB5, ZC3HC1, CCDC6, HMX3, SLC43A2, PLB1, NEMP2, ERCC3, AMIGO2, KHDC1, KCNH7, CYB5B, RAD51B, CTBP2, RFX4, POLR1H, WNK2, ZNHIT1, TDRKH, PMEL, CYRIA, RGS9, PSMC4, NPPA, BAZ2B, NDUFA11, TSPOAP1, RBM39, AP5Z1, STK32A, RTN4, MAP3K14, CWC27, H2AC6, MRPL50, TMT1A, PTPN5, SH2D2A, METTL18, HOXC4, ENOX1, MAL2, TRHDE, ZP3, TERT, BDNF, CSMD1, DOCK4, TEAD1, CCDC17, TENT5B, CCDC7, MON2, SACS, C20orf96, JADE2, SKIDA1, BTBD17, SYT6, RSRC2, DCAF17, TMEM119, GAPVD1, TSPAN11, TP53RK, PSMB9, GMEB1, NOS3, RHOT2, DNAH8, AEN, COQ10B, FER1L6, RFLNA, ITGB3BP, SFT2D3, BAIAP2, SPACDR, TUB, NALF1, UNC5D, RFT1, DYDC1, RHBDF1, RFX2, PTPN14, SCNN1G, ATP6V1B2, XKR6, ZBBX, ZNF30, STEAP2, PANX2, NTNG1, SUCO, SPTLC2, ZC3H12C, CCM2L, CREB3, UNC5A, ZNF577, CLIP4, PIP4K2C, MYT1L, GRB7, HLA-E, XKR4, YPEL1, PHF21B, SFXN5, OSBPL10, CASKIN2, LDB3, TXNRD1, GTPBP10, POLQ, DDX6, ETFBKMT, LRRC75A, SUMO1, PLCXD2, CACNA2D1, TNFSF4, NFATC4, TMEM242, REPIN1, CNOT11, NKX6-2, LURAP1L, TM9SF3, NUDT6, KCNK17, RIPK4, COL18A1, DOK4, RMND5B, IFT81, ANKRD10, DSCAM, PRKAR1B, RARA, NAPG, GSS, STARD13, ATL1, PPP1R15B, SSBP3, EPHA4, RASGRP3, SKOR1, SLC25A21, TRAPPC12, H4C16, ZFYVE26, DSE, FHOD1, CHMP1B, IFFO2, USHBP1, ANKRD45, UBXN2B, CASP9, SUPT3H, PRKCI, MYL10, NIPBL, TRIM27, DEGS2, RNF150, CCK, ZNF398, UBA3, BIRC2, P2RX7, H2BC15, TOX, AP3D1, ATP1B1, WIPF1, RBMS1, YAF2, DNAJC5, SF3B6, PRKCH, PGR, CDKAL1, ZNF391, OPN3, DUSP1, ITSN1, RNF135, IRF8, CACNA1H, ZNF746, DGKQ, CDC42BPB, CERS2, CAMKK1, KLC3, NELL2, ITIH4, SLC1A3, RAB34, AADACL3, OTUD6B, PPP1R16A, MAP3K5, GPR85, EPHB3, TMEM108, CNOT3, FYB2, NR1H3, PPP1R9A, FRA10AC1, SLITRK3, TBC1D31, ASCC3, ZNF502, ADGRB3, EEF2K, DZIP3, ECSIT, SRSF1, KCNIP2, ERC2, CDC20B, UTP15, SLC13A1, MUCL1, IFT46, ORAI3, CAMK2N1, MLEC, FZD7, SMARCAD1, TRIP6, ALOX5, TEF, CHRM2, PRDM2, RIPPLY2, ADAMTS9, OTP, TRPV3, ACVR2A, KNCN, COL25A1, METRN, MAB21L4, FAM221A, ACVR1C, THBS4, ANAPC1, POLR1G, JUP, ZNF468, NOTCH1, DNAJC10, SPRED2, SWT1, SIPA1L3, ESRRG, CLDN12, SDK1, KIAA0232, RPH3AL, NIPAL3, DDX43, RIN1, CLCC1, ZWILCH, ATXN2, LIMCH1, JAKMIP2, EPB41, TNXB, PHF19, CCR5, ZNF24, VPS13C, ABI2, TAPBP, PPIL4, TRPC1, GABRA5, GUCY1A1, LSM5, SMC3, DIMT1, PNISR, ETV6, LRSAM1, RLF, AIMP1, PRDM16, COLEC11, GRM1, BEND7, RLIG1, CWC22, FKBP5, ARID3A, MEIG1, VSTM2L, SRI, C3orf49, SELENON, MACROD1, MSC, NFYB, P4HA2, HDAC4, KLF15, MBNL1, B3GALT1, NCAPG2, GATD3, CDRT4, C9orf85, EBF3, ADD3, SLC30A9, BSN, SLC38A12, HSPA12B, IRAK3, TMEM144, ABO, CREB3L2, RIN3, RILPL1, KHDC3L, VAC14, PREX2, PRDM8, WIZ, PLPP1, IDH3B, MSX2, HCN1, RSPH14, ZNF224, LRRFIP1, BOLA3, HDLBP, ZBTB22, PLSCR4, BARX1, P4HTM, IQSEC1, MAPDA, ARHGEF25, GPANK1, RPTOR, CRADD, MTX1, TCTN3, PAXX, SLC5A5, PMP22, COL12A1, H3C2, FBLIM1, DNAH14, ISL1, HMGB2, CPSF2, RINT1, USP36, INTS7, NFE2, TTLL6, UGGT2, PRC1, LRRC37B, CMTM3, THADA, CYP21A2, METAP2, CDKN1B, TOP3B, CD81, SNX32, NFYA, DNAJC6, FSCN1, ARID5A, STX8, COBLL1, C2CD4C, DCAF4, PPP1R12A, CAMSAP2, PKNOX2, SGSM3, ZMYND8, DLGAP2, CHRNA3, JARID2, NPAS2, BTBD10, PDE1B, C1RL, VWA1, TUT4, DPY19L1, STK32C, PAX6, B9D1, WDR27, LRCH3, SFXN2, RBP1, MED18, ZNF222, TFAP2C, TNS2, TMEM65, NR3C2, ACTN1, MTCL2, ZNF684, TTC39B, USP10, USO1, PBX2, CFAP410, CLU, RIF1, PROC, ARID5B, STXBP5L, CXXC5, POLR1B, SDK2, TMEM80, CLXN, ST8SIA6, TNFRSF8, GSC, BMP6, NEBL, VAMP4, PRKAG2, PTH1R, ANK1, ZBTB20, PCDHB1, RAD54B, ZNF19, SYK, DBX1, ATF6B, FBXL19, ZNF207, ITPR1, NIBAN2, YIF1A, LCN10, NACAD, MYCN, KIR2DL4, ZC3H7A, CPD, DUSP3, BRI3, AXIN1, AFAP1L2, CBFB, PLEC, ADK, CBX5, RPRD1A, PLXNA2, PPP3R1, FLCN, DNAH11, TMEM50A, KLHL5, BZW1, ZDHHC14, NOP53, ATAD1, PCCA, EMILIN2, ZNF596, MAG, ANO2, SLC35D2, UCN3, USP3, PTPRN2, MYO10, MAEA, GABPB1, TCEA3, TMA16, VGLL4, KLC2, WDR90, CAMK2B, RAMAC, PDZRN3, CD164L2, FNDC3B, CEACAM16, RFPL2, RGS6, TNNI1, ITPRIPL2, ZNF93, LOXL2, PLAUR, RAP1GDS1, ZIC1, PIGL, LMAN2L, GPD1, LRRC23, SH3GLB1, KNDC1, SLC16A10, AMDHD2, FLI1, CDC42EP3, VANGL2, IL32, NTRK3, ZNF138, MTCL3, CCND3, NANOS2, TAF4, NRG2, APMAP, XRCC4, SGK1, FOXN3, TRIM44, LXN, ADIRF, PLOD2, TET1, TADA1, S100PBP, MFGE8, GCDH, CMTR1, STEAP4, BEAN1, UBA2, CALML3, SLC23A2, TNNT2, RPL34, SMARCA2, IL4I1, MCF2L, LY6G5C, CCDC33, CD247, CTNNA3, CEP126, KCNG1, IFT43, MGAT5B, ADGRB1, ANKRD52, DPYSL3, ALKAL2, GLT8D2, MIPOL1, NAA38, GNG7, GALNT7, ZNF783, PREX1, ZNF480, HR, COX10, SV2C, PRKCZ, TRABD, PRICKLE1, DIS3L, THRB, CAPN5, APOBR, LHFPL4, APBB2, TLL1, C6orf120, ITPRID2, B3GAT1, ECHDC3, LRP6, MYO7A, ZNF662, CCNA1, TARS1, SULT4A1, IFT140, EGR2, RTN4RL1, KIF23, ATP6V0A1, RBFOX2, HAGH, PCNX3, SLC35D1, FRMD4A, SMARCC1, CITED2, NDUFS2, C14orf180, URAD, BEND6, MRPS28, FMO5, TBCD, ITGA7, NECAB2, MLST8, VWA3B, NT5DC2, MAP1LC3B, RABEP1, PITPNC1, PRMT2, DSCAML1, OGDH, AKAP19, UBE2J2, UBXN2A, OSBPL6, SLC6A6, MRPL54, ZNF219, GRID2IP, LRPAP1, EXOG, AAMDC

Column: oncotarget-07-27899-s004.xlsx-Dataset_1B-Unnamed_10
Caption: respectively between control and PCOS-obesity group and 2664 CpG sites exhibited highly significant (P<0.001, **Supplementary Dataset 1A**)
Genes (1606): GPR158, SLC22A17, SCN3B, FGF11, CDH3, ST8SIA3, CLDN3, WHRN, NFE2L2, ADAD2, SUSD3, BCAM, LYPD1, MTOR, SYNGAP1, LGTN, CD209, AGRP, MTCL3, SOX21, TPBG, ZFR2, VSTM5, IQSEC1, CCNJ, CRYGD, MIF, NKX2-1, RFX2, PSMD11, CIDEA, CHL1, CSGALNACT1, CLXN, INHA, CCN5, SERPINF2, GPC6, PALM, COL1A1, EXOSC5, GGT1, VSTM2B, OTOP2, SCLY, GRIN2A, WIPF3, ALDH1L1, KCTD11, SOX8, SLC5A7, KLHDC7B, CBLN2, ZNF784, MMEL1, TRMT10C, TUFM, KL, DLX2, DPYS, SLC39A4, PGAM1, ZNHIT1, BEND5, KDM1A, SCRT1, VANGL2, MTERF1, GAREM2, SLFN13, HS3ST2, PLPP5, ADAMTS15, CHCHD1, TMEM52, HIGD1A, HECW2, ZNF500, RAD21, CSRP3, TTLL11, PLCD1, PIWIL1, SPACA3, SRMS, NUMA1, RPL8, SLC6A1, NOTCH1, CACYBP, RGL3, MAB21L4, KCNG1, CD81, APC, FADS1, PXDN, TMEM176B, ADARB2, PTK2B, SLC9D1, PTH2R, SCARF1, CERS2, CCL24, KCTD16, SIGIRR, IL11, PLTP, NUP54, HK2, CCT6A, RTN4RL1, REM1, ADIRF, MNX1, WNT5B, PITPNM3, DPP6, CTF1, CST3, TFAP2C, CHST13, PDLIM2, CYP2U1, MYO7A, DUSP3, UQCC1, PDE9A, CSNK1E, CACNA1D, CLEC18C, PYGB, CNNM2, GPR176, GDF15, POLR1G, NYNRIN, MEGF10, RGS9, PCSK6, NFKBIE, LY6G5B, MFAP2, GHR, VSX2, RRAGC, PARVA, MACROD2, ZNF785, LMO3, CREB3L1, SOX14, VSIG10, MSANTD1, UNC13A, PITPNM2, DOK5, RASGEF1B, DMRTA2, DNAH8, GBX1, GMDS, NOTCH3, ME3, TBX4, SYT10, CTNND2, FGL1, HES3, CHRNG, HSF2BP, ZNF684, FBXL18, DPP9, NIPAL4, KCNK9, PDE4D, TTLL10, TPD52L1, TMEM179, CYTH1, DCC, GRAMD1B, ZIC4, ZNF551, UBE2G2, ORAI2, HSF5, WRNIP1, ZFP42, NCAM1, NECAB3, KXD1, GATA4, BRD8, FAM174C, LDB3, ADAMTSL3, PPFIA2, MUC6, MNT, QSER1, EPOR, REEP4, DNAI2, GCC1, H2AZ2, STAR, NR1D1, CHFR, SLITRK3, SVIL, FARS2, MVB12B, FHL3, ADCK1, SSX2IP, UNC5A, SLIT2, SMG6, SNRNP35, DHRS3, KIF16B, SULT1C4, ARL8B, ZNF219, PHF21B, LRRC47, SORBS3, NEURL4, ACVR1, GFRA2, MC3R, SLC34A3, TEF, KIRREL3, PTPRF, LHB, UCK1, CHD9, GPR137, ZNF331, ALPK3, SUSD5, HTR6, DMTF1, SCAF1, ANGPT4, MEIS3, TLX2, KRTAP10-10, MIEF1, TNFSF11, ENTPD8, CHST12, SEMA5A, CSNK1G2, HMBS, LTBR, MAFB, ACTR5, HOXB8, TBXT, ARVCF, MARCKSL1, ALK, PYROXD2, ABLIM3, TBC1D12, DMRTB1, TUBG2, SLC15A4, ZNF808, IDUA, PPM1F, POLR2K, FAM86B1, SERPINB8, QTGAL, PACS2, SDK2, WDR97, ABHD16A, PCYT1A, OAF, CPLX2, CAMSAP3, ZNF491, DSCAM, CCDC170, TNS2, LTBP3, RUNX1T1, NGFR, PHACTR1, BRSK2, TACR2, PCDHGA4, MCMDC2, SIM1, USHBP1, CDH8, CREG2, SLITRK5, ASCC1, FOXF1, ZBTB17, ZNF230, SCARA5, SKI, DNM1, WWTR1, DOK7, ACVR1B, NTF3, CACNA2D1, ATOH8, SF3B2, PRDM2, ACAN, PPP1R1B, CANX, FHIP1A, SORCS2, GNAQ, CCNA1, CELF4, DLC1, INTS5, PLEC, OCM, MGRN1, CPD, CDNF, PRM2, CLIP1, SERTAD2, SLC25A3, ZNF135, ASIC2, VCAN, FBLN5, IQCC, CDH13, SSBP3, NKX2-2, EPB41L1, ZNF234, TRIM28, ZNF454, SGK1, MSX1, FRAS1, LHX1, USP2, GAPDHS, CD3G, VAV2, AIFM2, SENP2, DVL2, EPG5, TMEM125, MEGF6, ZNF492, PRMT2IP, KCNH2, ARNT2, LFNG, CCR5, SUOX, SPX, MTNR1A, SHISA9, NALF1, AP1G2, CLCN7, ZNF783, GRIK1, PEX39, ABCB6, IGFN1, TSPEAR, RAB40B, FLT4, BTBD10, MEGF11, C12orf42, DHRS4, SORL1, SLC35F3, GRN, OPCML, VPS54, ASTN2, PHACTR3, WNT2, RGS19, CNTNAP5, IL25, C5orf15, STK38, HSPA2, PGM3, REPS1, YPEL5, SUCO, C2CD4A, MOB3C, ADD1, INS-IGF2, KICS2, POMGNT2, SIX1, KDM2B, CDC42BPB, KLHDC9, SLC12A6, DEGS1, ATOSB, TNFRSF11B, DLGAP2, SIM2, SNX21, DAB1, CFAP46, ANGPTL2, SLC10A4, POU4F3, SLC24A2, SLC19A3, DLL1, KHDRBS3, EPHA10, SGCZ, CADM2, PAX2, ZNF845, IRF6, PTGDR, ITPRID2, EHD2, CACUL1, IL32, SKOR1, C4B, B4GALNT3, ADCY6, GLP1R, SLC30A9, OCA2, KLHDC2, ROPN1L, CGNL1, DBNL, SPEF1, INKA2, KBTBD6, LHFPL7, PROSER3, RAMAC, MPRIP, BAIAP2, SH3PXD2A, COL5A3, PCDH8, CTU1, FKBP9, ADRB3, NREP, TRIM26, TLX1, ROR2, FEZ1, PADI1, PTP4A3, COL5A1, NMNAT2, DDHD2, SYNPO, KIF26A, ANK1, MAFK, TSPAN2, RBPMS, HTRA3, CDKN2D, CAMKK2, COL8A1, PRDM11, PHYHIP, ECE1, NBL1, MAMDC2, CHODL, QRFPR, KCNQ1, SPHK1, EPB41L3, ASB13, HMX3, OPRM1, KCMF1, CCDC174, CRMP1, ATPSCKMT, WHR1, ELAVL4, SNAP91, DZIP3, LRAT, APOE, FRMD4A, PNMT, RASD1, GBGT1, FGF12, TMEM132E, SELENOT, DCUN1D2, RHOT2, TNPO2, GALNT16, MRPS5, ASIC4, ZNF480, GPHN, WDFY1, SIGMAR1, LCP1, RGS9BP, LDHC, ADAM12, DNMT3A, TIMP2, SYT2, ALDH4A1, CFAP74, CCBE1, CCDC121, MET, PCDH7, GALNS, NOTO, B9D2, SMARCC2, AGFG2, WFIKKN1, PLEKHG7, STOX2, GALNT15, SESN1, C10orf53, GATAD2A, ZNF816, SCNN1G, CPA2, S1PR1, SOX10, BHMT, SVIP, PRSS27, YAP1, SGCE, VOPP1, SEC11A, ADM, AMOTL2, ZFHX3, ABCC8, SLC2A6, NELFE, FNBP1L, SLC16A3, GPRC5C, FADS2, UBE2Q2, SLC25A21, STEAP4, PRKCE, PRRT2, RNF212, DNAH9, TRAIP, EBF3, ANKRD34C, PDLIM7, SV2B, RPP21, ZNF396, PIEZO1, LYPD6, SYT7, SLC17A7, ST14, UQCC4, PAK5, HOXC8, TYRP1, AATF, HOXD12, MARS2, C1QL2, SCFD2, ARSB, GALR1, YKT6, CEP170B, RHPN1, LAX1, TIAM1, GEMIN5, ALX4, CEACAM16, CLIP2, GLRA3, NAP1L5, AMOTL1, LRFN3, RRAD, ZNF581, HGFAC, SLC33A2, SLC9A3, NRG1, PTK7, WDR86, COPS8, DIP2C, SFXN5, CDC42BPG, PTPN5, ANO7, AP3B2, HBA1, MLYCD, KCNK10, LRRC4C, WNT16, MMRN2, PAN2, TNXB, TSPAN13, GAS7, ST3GAL3, NCALD, WT1, SUSD4, FARSB, CRCP, NPHS1, GRIA2, EIF4EBP3, PDE4C, AHCY, NTSR1, KCNQ3, ECE2, FBXL16, CYP39A1, CPNE9, ZKSCAN2, GABRA2, WNK4, DIXDC1, SOWAHA, BRD2, NRXN1, KIF6, NTN1, ACTN1, ANXA4, PVALB, PDGFRB, PRRC2A, SACS, RPL38, PGAM2, EEF1A2, NR3C2, RUNX3, KLHL32, NRG2, NUAK2, PSME1, GRIN1, MIF4GD, GLI2, PTAFR, FAM169A, MTMR7, MED16, MAN2A1, SPART, AARSD1, SOX17, C10orf95, EXT2, DNAAF5, HTR7, TMEM242, USP36, ADCY8, SDK1, IQCE, HLTF, PKNOX2, RMND5B, FXYD3, HOXA2, PIF1, NPAS2, MYRF, CHRM2, MICAL2, CA12, STC2, LTBP4, LPP, MEF2D, ACKR3, EHD1, LRP2, ERBB4, KCTD8, TM4SF1, FHIP2A, PPFIBP2, LIX1, CEBPA, EP400, SLC6A5, VSTM2A, TMEM240, INSYN2A, ASCL2, WDR93, HOXC4, HCN1, GLT1D1, SLC23A2, PRR35, CHN2, COL11A1, NAT16, THRB, ARPC5L, JAKMIP1, MYH11, CHST8, UBXN6, CADM3, ZFP28, APCDD1L, KCNJ3, RAB1A, BAMBI, TBX15, KLK12, CST2, LBX2, POLR3C, DDAH1, CLINT1, KISS1, SEZ6, FOXF2, DKK3, WFDC3, EPHA7, TNFSF12-TNFSF13, DZANK1, DOK6, FGD3, CANT1, HORMAD2, PSG7, AKAP5, PPME1, HIP1, C14orf180, SAC3D1, GPC5, VGLL4, GDNF, ALDH1A3, FES, GIPR, GIPC2, DCUN1D1, P2RY2, UBALD2, BCAR1, KIF26B, SPRN, TFAP2A, ADGRB1, CLDN10, MICA, HID1, MOGAT1, NPFFR2, ZNF625, C10orf67, SPIRE2, TCTN2, PIK3IP1, GSC, FLRT2, EVX2, PDE4B, VMAC, TGIF1, CD79B, SELENON, BSPRY, ZNF69, VSIG8, ASCL1, TNFRSF10B, KRT7, DLG4, PTPN3, TRIM6-TRIM34, MAST3, TECR, WNT3A, WDR54, MICAL3, CFAP73, ART5, CBFB, TCEA3, RNF8, CAMK1, RHOV, PRKCZ, RAP1GDS1, TRABD, CCNY, CIMIP5, MRPS18B, BCL11A, GOLT1A, ITM2C, LAMP5, P4HTM, PROC, EFNA1, PDE2A, CILP2, RASSF10, DUSP4, FOXD4L1, SLC24A4, DGAT1, OLIG3, TDRP, RGS16, CYP26C1, PSD4, ABTB3, NBPF1, YPEL2, MRPS27, BCL2L1, PCSK2, ST6GALNAC3, DSC3, THBS2, GRAMD1A, OSBP2, KDR, CYB5R3, IFITM3, P3H3, GFRA3, NAA30, CLIC1, PTH1R, ELOVL4, HTR1E, RTN2, PRTN3, SLC12A5, ACAP2, RNF126, GPAA1, SYT6, ZNF311, CAMKK1, ANKK1, DGKZ, LUC7L2, ARHGEF16, STUM, KLHL11, UBE2H, ESPN, ESM1, CFAP144, CDC16, PPARG, HOXD13, PLIN3, MMP25, WNT2B, GPRC5A, AOX1, CADPS, DNAJC5, SORBS2, TTYH2, CHRDL2, SPOCK2, GPS1, RIPPLY2, PPP1R3C, PPP2R3A, KIR2DL4, TXLNB, HOXC10, PEX5, RHOJ, CYP1B1, HEG1, TRHDE, LRRK1, GFRA1, ELMOD3, GPR68, FEZF1, MIB2, PAX6, SIPA1L3, KNDC1, UNC79, NDUFB10, CELSR1, GUCD1, HOXD1, FOXA1, NRGN, SLC8A1, E2F3, FOXD1, MYO1C, AFF3, ZNF791, SPATA20, PCDH10, TUBB3, NTN5, DXO, AKR1E2, TFRC, SYNGR3, C10orf90, PRUNE2, OSTC, BCL2L14, ASPG, PBX2, SCARA3, SPTBN1, ROR1, FIBIN, WFIKKN2, MEGF8, GRAP2, PCBP2, ALS2CL, DBNDD1, UFD1, SCG3, ITGA8, ZFPM2, TP53I11, CA5A, BCAS3, CNTN2, VARS1, TRPA1, B3GALNT1, KHK, HARS1, CD82, GDAP1L1, ZNF460, ECI2, MARK1, KCND3, GRIA4, CD248, TMEM121B, TNFRSF25, C12orf56, PTBP1, USP24, FAM78B, IGSF9, PFKL, FLNB, PRDM15, TRAPPC2L, ADCY4, SLC16A9, TAF6, NR2C1, PDGFB, HOXB4, GDF6, SCUBE2, DYNC1I1, GNG10, FCN2, GLIS1, CALCA, VDAC1, RAB11FIP3, NOX4, SLC7A5, NEDD9, DGCR2, NME5, MSLN, ARL10, SBNO2, PGBD5, LY6G6C, CACNA1E, AIRIM, HSCB, ZBTB9, PTPN23, FBLN7, PDE4A, PSEN2, RPL28, PLPPR2, CYRIA, SPDYA, DSE, GTF2IRD1, ACSL6, RNF41, CRYBA2, TRIM67, SLC25A35, EGR2, EEF1E1, TUBB8, MGAT1, BRMS1, P2RY6, HOXB3, SYVN1, CD44, NPBWR1, STK25, KCNMA1, NCKAP5L, SNED1, TTYH1, INCENP, MCPH1, HOXA5, ADAMTS9, ISL1, KCNK16, CNTN4, RPS6KA4, MATN4, ZSCAN18, BEND4, HOXB13, TBC1D14, TELO2, BRD4, ADAP1, PHLPP1, TNR, PHF13, ARHGEF7, TSTD1, MXD4, TMEM119, ACTA1, HS3ST4, BDNF, MATN2, SHOX2, NTNG2, NKX2-5, EPHA5, EVX1, UBL3, CXCR5, MRPL22, TLR5, MAD1L1, NIN, SPTB, SH3BP5L, HFM1, KCNF1, SLC36A2, C1QTNF1, CLDN11, NXN, TEAD3, GRB10, NRP1, CPNE2, NKX2-4, KRCC1, HPCAL4, CYRIB, PPT1, TDRD5, CNNM4, TMED2, ARHGAP44, ATP6V1A, COLEC11, BSDC1, VWA5B2, CUX1, BAHCC1, CARD9, FABP3, TPPP3, LMTK3, COL24A1, CCDC106, SYT8, DISP2, ZIM2, KLK10, TIPE3, VIPR2, NGLY1, ABCF1, GEMIN7, ZNF280B, TBL3, PALLD, XKR5, DENR, XRCC2, GCDH, MROH7, NTRK2, STEAP1, VAX2, IKZF5, ITGA10, ITGA9, RNASET2, ANKRD13A, LZTS1, TCIRG1, FCER1G, SLC25A13, APOA1, MAP3K12, CYP4F22, IGDCC3, PEX11G, FNDC1, PDE1B, NEIL1, RAB34, MTHFSD, SLC24A3, FAM184B, PBX4, NHLH2, CDADC1, CACNA1G, NLRX1, LCK, TANC1, MAPKAP1, SEMA6C, CCDC62, SLC24A5, RAB14, LPAR3, PHETA1, C22orf39, RPL32, GALNT17, TMEM200B, PPY, ONECUT1, CCSER2, GSX1, BMP8B, RRP15, OTUD1, NR5A1, ZNF79, RPH3AL, NPC1L1, FCMR, GSTM2, RFT1, CDH22, AGAP3, GNG13, ESRRB, ATP2C1, S100PBP, CAPN5, CABCOCO1, PLAC9, ADAM19, MAST1, SHISA2, FBXO17, FCER2, VDAC3, ARPP19, GRM4, MC2R, GALE, BSX, PRDM13, HOXA7, CTDSP2, ESR1, EDC4, ST6GAL2, ARF5, MAGEL2, MSRA, EFR3B, TUBB1, RBFOX3, KEAP1, MYLK, SLC4A11, LMF1, GNB2, ERICH6B, C9orf50, CBS, FOXQ1, PAX5, MCAM, EFNA3, CTNNBIP1, DCAF4, COX19, HGF, ZC3H12C, TTLL8, P4HB, IFT140, TXNRD2, KIAA1143, SST, NT5DC3, TLR1, VAT1, ADAMTSL4, ITPRIPL2, HDAC4, COX10, NMRAL1, BMP7, MUSTN1, NCKAP5, TXNRD1, WEE1, TTL, FAM171A2, NFATC1, SLC7A14, FBLN2, RAB18, CABLES1, KCNA6, CBLN3, NEUROD1, DAGLA, RAB38, MTUS2, RTKN, PLXNA2, NPY, LRRC3B, SEZ6L, AMDHD2, LRP1, HECA, ZNF207, CTNNA2, NEUROD2, POLR2G, TFAP2B, ZNF560, ADGRG1, MDGA1, GAS2L3, POU3F3, HS6ST1, DPF1, VCL, HEPACAM, C1orf159, GBX2, PRLR, EPHA6, PHB2, NCAPG2, TEAD2, DBR1, SLC44A2, LMX1A, UBE2Q1, RPTOR, SFRP4, NECTIN1, SLC13A4, RNF2, FOXE1, PRKRIP1, DSCAML1, PADI4, ENOX1, TXNDC11, ADAMTS10, NKX6-2, CHLSN, CAMK1D, TLX3, ZNF582, KCNJ10, TMTC3, RPS6KA2, CASP10, CKM, ASTN1, PEA15, ABHD5, ZNF600, MAZ, CLDN5, LDLRAD4, CACNA1H, CAMTA1, MAD2L2, SLC25A44, ZNF512, CCDC9B, GTF2E1, TRIP12, METTL9, LGALS7, TUB, ELOVL7, PRDM16, NUPR1, TBCD, SQSTM1, MAP3K6, CIART, LY6G5C, RERE, RORC, PRLHR, FGF10, GPR62, PDGFA, NTM, SCAF8, SPEF2, GPR20, APBA1, CD8B, CCK, LAMB4, FIGNL2, MEOX2, ADRA2A, VSTM4, HUNK, ADH5, TAF5L, FOXP1, ADPRH, DACT2, MAD2L1BP, CFAP410, TTC8, NEIL2, HOMEZ, KCNA4, SYT14, MLX, RHOBTB1, INPP5B, PRKCA, ANGPT2, PLIN5, MAL, RUSC1, AGTRAP, HHIP, ALPI, SDC2, SASH1, SFRP2, UGGT2, FBLL1, EPHB1, BCL6B, NR2E1, SLC6A3, NRSN1, CYP26B1, GTPBP3, STK32C, CISH, AGFG1, COL11A2, DHX9, TMEM82, RARB, SCD5, CYP4X1, PIGQ, SLC30A2, TEX101, LHFPL4, NECAB2, OBSL1, SORCS3, COL9A3, ANKRD30BL, PLAAT2, TBX20, P4HA2, VWA7, IRX2, PPM1L, RBBP9, CCDC184, RNF122, TRAP1, ZMIZ2, SIL1, PLSCR1, IRX1, FNDC3A, RGMA, TRIM14, UNC5D, PDE10A, SGMS2, NR2F2, STK24, AP3D1, ARFGAP1, PTPRN2, MRC2, AQP4, TEX19, BLCAP, ZNF862, ARHGAP27, SPON1, SYT13, WDR46, KCNMB3, CARNS1, HNRNPL, GAL3ST3, GALNT9, FOXC2, PPP1R1A, ABLIM2, WNT9A, ENPEP, GLB1L3, ARHGAP22, TMEM45B, MRAS, JARID2, KCNA2, MAGI2, AGBL4, PIK3CD, IGFBP3, INPP5A, PDXK, IKZF4, GPR6, TRIOBP, AUNIP, CHD7, STK35, AGO4, DOCK5, INCA1, MYH3, LRIG3, SGTA, NPR1, MATK, C1QL1, NRG3, ARHGEF26, ATP8B2, KCP, MCF2L, ADAMTS19, TLE5, IGFBP7, SERTM1, MAFF, SH3BP2, IKZF1, MYH14, ISM2, TAFA2, H1-2, PROSER2, ZEB2, TGM6, OSBPL5, SP5, CARD14, TLE3, PCGF1, RNF112, PSKH2, KLF7, SHC1, DEMA1, NKX2-6, ALKAL2, LMTK2, MAPKAPK2, TSPAN9, PTTG1, PLA2G7, PFKFB3, LZTR1, CPSF2, CNTNAP2, PDE6B, ARID3A, PPIG, DUOXA2, CNRIP1, PPP2R2B, EMB, TMEM108, PKP2, PITX2, FOXK1, FASN, RASSF5, DKKL1, ZNF660, CDC50A, CTSD, MSC, IPMK, CWH43, SIAH1, PAX9, BTBD17, SLIT3, TRIM39, ATP6V0E2, RBM20, IDH1, MUC20, RUNDC3A, KDELR3, FABP9, ZFAT, KIF9, EPHB4, WNT5A, ZNF267, MICB, NDOR1, ADGRD1, LAMP1, RNF220, USP7, PTGER3, VWA1, ATP6V1B1, ADAMTS5, ZNF846, EPN2, AGAP1, BEAN1, UBE4B

Column: oncotarget-07-27899-s004.xlsx-Dataset_1C-Unnamed_10
Caption: respectively between control and PCOS-obesity group and 2664 CpG sites exhibited highly significant (P<0.001, **Supplementary Dataset 1A**)
Genes (798): MAP4K1, KCND3, THADA, CABP7, CBR4, CNTNAP2, DMKN, ZFYVE16, KNOP1, SNX18, PCSK2, FOXF1, ONECUT1, RHBDF1, TENT2, DNHD1, PRSS22, PHF13, ACVRL1, DISP2, BRPF3, OCA2, SSUH2, RPTOR, VAT1L, EIPR1, BTBD19, HIC1, KLHL12, ACBD3, DYSF, EPS8, CYBA, AGO1, CYP4X1, JARID2, AFF3, PARVB, ZBTB16, NIFK, SIL1, WLS, UNKL, TOP1MT, MRPL3, CRIP3, TINCR, HAND1, GLS2, C1QL3, OPCML, PROZ, CHLSN, SLC20A1, KIF23, SHANK2, FOXD4L1, HELLS, ADAT2, KLF6, SSPN, BACE1, PTPRS, ARHGAP45, DGKH, RBM5, GRB10, AP2A2, TMEM222, CPNE7, CARTPT, TTLL11, TLX1, SLC35E1, NDNF, LRRC8B, EIF2S2, SMOX, TCP11L1, ITGAE, EMC6, MRRF, COBL, STAM, ILK, ANKH, FAM151B, ARL6IP1, HOXA4, CHN1, KCNQ2, UBE2I, CNOT7, MUC4, FLI1, ACOT11, NUFIP2, GRAMD1B, FOXK1, PON3, BRSK2, SNRPA1, FNDC3B, ZFP42, CMTM7, CLIP1, SEZ6L2, EGR2, MAP3K1, ZBTB7B, CCDC146, VSX2, SIAH2, ADD1, CNTN4, EPB41L3, ALKBH2, RAD21, DAO, TAX1BP1, FGF14, USP5, RNF112, GNAS, ARID5B, STRIP2, SIM2, SNX21, ALX4, SUSD5, CAMTA1, KDM2B, SPRN, PPP2R3A, MEX3B, PIP, TTL, SLC25A35, NDUFAF4, SAYSD1, GTF2F1, MDGA2, GGT1, HOXA7, ZFHX3, TMOD2, MERTK, PRKD1, IHO1, UHRF1, SEC11C, ADARB2, VCF1, POPDC2, ZNF770, SPTY2D1, AASDHPPT, FCHSD1, PAX2, DCHS1, KLHL32, TRARG1, DNAJC22, IRF1, CHL1, GALC, ESRRG, SHC1, SIPA1L3, RRM2B, GAREM2, ZNF735, AGTRAP, FGF8, CAVIN1, NXN, TUBA4A, LRCH3, ZNF460, TYW1, XRCC4, ZNF527, CLSTN2, PHLDA2, NOTCH4, ARF5, DLGAP2, CFAP298, SLC5A7, NPEPL1, DDOST, KCNJ10, DRC8, SCYL3, CDK20, PGAM1, HSPA12B, ERBB3, TBXT, CLEC2L, CD63, PGM1, AQP5, TUBB1, TGIF1, SNX32, TUBA1B, FDFT1, AGPAT1, FOXP2, GFRA3, RAPGEF4, CUX2, H4C6, HSPH1, COL1A1, RECQL, TGFBRAP1, ADAMTS13, TSPAN10, MORN1, LRRC49, ALKAL1, ARK2C, ARSG, FBH1, SUMO2, ROBO1, SBNO2, NRXN2, ACOX3, LMTK2, C2CD4A, AURKA, FBRSL1, FIBCD1, GPANK1, IGSF21, SLC5A6, SORBS3, PGD, BDH1, CFL2, ZBTB9, HLX, HOXD1, HDHD5, GJA3, CD82, C10orf67, ADAD2, ADRB3, SLC46A1, PUS7L, DZIP1, ALG2, CCDC28B, SNRNP35, PAX7, DRC9, ZNF227, PLA2G6, BIRC6, RMND5B, PACRG, NT5DC3, CUX1, FRA10AC1, C1orf115, WWC2, ITPKA, CROT, CDKN1A, CHD1L, WHR1, HBA2, MYCL, ZEB1, HNRNPA1, OTX2, CCNJ, MAP3K9, PTGS2, SCD5, ACAP3, EBF4, IFT140, LIPC, PAIP2, GAD2, TECPR1, MAP2K3, COL7A1, ERN2, NCALD, CLIP4, CDK2AP1, MON2, MIF, ADAP1, CSNK1G1, SSR1, ALDH4A1, NUP42, TASP1, AOPEP, CBFA2T3, EGLN3, VASH1, CSNK2A1, FAF2, LRP1, INS-IGF2, LCK, ANKRD34C, AXDND1, GJB6, ANKRD45, HES3, VMP1, C1QTNF7, GRID1, ASPG, PSMB6, LRRC24, PROC, XRCC5, MICB, TBC1D22A, RBM6, EMSY, PYGB, TSC1, CRADD, CIAO1, DHTKD1, POR, SLC67A2, ADCYAP1, CASP9, LRP4, SDE2, SMARCC1, RAB11FIP4, ARSJ, MOG, GALNT17, TNRC18, KIR2DL1, ZNF331, SFMBT2, CFAP97, PPP2R5C, REEP2, CTTN, RUSC1, ZNF266, UBA3, EYS, ATP2A1, PRKCZ, AIMP1, RPAP3, DDC, CENPC, TNFSF13, PLPPR5, RHOB, GSTO1, HDAC4, UBE2B, CCDC9B, CBLN3, KCNA1, USP3, TRIM71, PDXK, IRS1, RBM42, TUFM, NELL2, CACNG1, CCND1, AQR, POP7, PDE11A, LTBP3, MYO10, ZCCHC8, EXT2, TRPC6, RNGTT, ATAD3A, PRKAR1B, RAP1B, PRKG1, NRIP3, POU4F3, PLA2G7, XKR9, ZNF532, DUSP1, NHLH2, LGR4, SYCE1, HACD3, RASD1, OTUD4, BCAT1, LRP5, ST3GAL5, NEURL4, CACNA2D4, SRRM4, UQCRC1, LCLAT1, TATDN1, GPHRB, FOXD4, NBL1, TMEM216, ARL8B, RGS9BP, PITPNM3, NRP2, ZNF200, RBM14, SLC60A2, TJP2, CTHRC1, CBLL1, SKI, TADA2A, FYN, LMTK3, SLC9C1, BKGD, USH2A, IGFBP3, EPPK1, ZSCAN9, LCORL, LMX1B, COQ5, CPXM2, FLOT2, ASIC4, PAPOLG, MEIS3, PRRX2, DUSP3, GPR68, VPS53, ZNF518B, VPS52, ARPC5L, SLC22A4, TAPBP, ZNF622, OXGR1, PSMD9, MZT1, CR1L, OPRM1, HOXA1, ADCY8, NRCAM, NTSR2, DYRK1A, SIX3, BMP7, GNB4, LYZL4, DEFB115, CAPZA1, DEAF1, NTM, TTC9B, POGLUT3, PIKFYVE, PRDM16, NR2C1, OR4B1, UBE2C, XKR6, DLGAP3, FMNL1, VSNL1, SDR16C5, PPARG, ARHGEF4, SNAP23, MPPED1, ANXA3, IHH, GLUL, SLC6A17, COL18A1, TAF5, OTX1, ZMYND11, OR2Y1, TAF11, HIVEP3, LRP3, KLF16, SHOX2, TAF1D, VAX1, AGAP2, JMJD4, PIWIL1, UVSSA, LYL1, TUBE1, REM1, PCSK6, RFX2, TMUB1, BZW1, PTPRC, CDH4, ISCU, SPEF2, ABTB2, RUFY3, APBA1, MYH2, SYN3, KDM4A, PCYOX1L, SLC15A4, ACAN, FBXO5, HOXA5, EVX1, ZNF365, CTNND2, GPR150, PTPRN2, NDUFS6, RBPMS, CMTM3, KLHL29, CORO2B, EBF2, TPSG1, ADCK1, PDZD8, C6orf47, CFLAR, ZNF503, DMBT1, COG2, SLFN11, FSD1L, NAA20, SPTLC2, MPDU1, SLC16A8, NR4A3, PGLYRP2, RPS19BP1, GRID2IP, TBX15, RASL10B, ABLIM3, SLC49A3, MTUS2, SLC44A4, NIPA2, SRF, GNG13, ATP6V1A, CLPTM1, FOXP1, TDRD10, IQCH, ASB13, DAXX, ZYX, PLAC9, RAB11FIP3, FABP7, HOXA3, RBBP9, ELL3, RASSF5, MED11, GPR15LG, PHF20L1, PCDHGA4, CACNA1H, TMPRSS12, TNXB, STK11, TSGA10, FHOD3, TARS2, ALK, SIGLEC15, NADSYN1, TSHR, P4HTM, ZNF490, SMOC2, VPS9D1, UNC5C, PRKCI, GTF3C6, METTL3, DCAF7, VSX1, BAHCC1, CRYAA, PHKB, ADGRB2, RNMT, SCAP, PRDM13, COL23A1, WBP2, MIDN, ARIH2, TOR1AIP1, TSPAN4, TBCD, ST3GAL4, ACKR1, HIVEP2, SIRT4, ABCC4, GNA14, BAMBI, RETREG1, NHERF2, RIOK3, PITX2, LHFPL3, SLC32A1, COQ3, RBPJL, AGAP1, FAM90A7, TOLLIP, TCIRG1, CYP2E1, DNAAF19, CFAP70, DRC5, FRAS1, MEN1, BIK, ADORA3, NECTIN1, RBFOX1, H3C6, BUB3, ADAMTS18, CACYBP, ARL6IP4, COMMD7, ZEB2, TSEN54, LIG4, PRDM14, UMODL1, MIEF2, IRGC, DKK1, RDH11, SAMD9, JUN, PTGER3, RXRG, ODAD2, C12orf56, LPAR3, SYNE2, PURG, CREM, ZNF470, RNF214, TRIM27, COA1, STX3, ZKSCAN5, DENND2B, SLC1A3, CACNB2, TRIML1, ZNF566, HSPB6, ITPR2, SH3GLB1, ZNF620, PSME4, ARMC10, DPP9, THAP1, GPHN, PLCE1, PRAG1, ZNF79, TAF4, HBA1, REEP1, IFNAR2, ZIC4, NEIL2, STEAP4, FBXO38, MAN1B1, ANO1, RILPL2, SH3PXD2A, AGFG2, LFNG, MSH5, GOT1L1, ATM, VSTM4, NME2, PDP1, RMP64, NAT8, ADNP, CTDSP2, MYT1, LMAN1, TMEM50B, PTPRF, SPSB4, LHPP, DRGX, ZNF233, IGDCC3, CCDC15, ZNF613, DNAJB6, ADAMTS3, RHBDF2, RSPH14, SNORC, HYI, CCK, TSHZ2, RNF220, GRP, SORCS3, STC2, COPS8, MTIF3, IRAK3, RYR1, JAKMIP1, TRIM36, ARHGEF18, TNPO2, PFDN1, ZNF846, PSME2, FAM163A, VMAC, METTL15, KRT38, COQ8B, ARHGAP26, SLC30A2, KLHL22, CYP4F22, LHX5, HOXB1, MMACHC, LAMP1, NR2F2, RERE, NEU3, SLC24A3, KYNU, KIFC1, PBLD, DDIT4L, MCOLN2, TAF12, URAD, ACP1, QTGAL, TMEM215, FXYD7, YTHDF2, RRM1, PCGF1, PGLS, HOXA2, BPGM, VIM, EFCC1
